Paper: PMC3240666
Source: Rummagene, which extracts columns of genes from supplementary tables. Genes are given as human symbols even where the study used another organism, and not in the table's order.

Column: 1471-2407-11-481-S6.PDF-0-Gene
Caption: indicating that different gene signatures may be harvested from tumor and adjacent non-tumor tissues [4,9,13,14,1**6**]  Additional file 6We integrated the Hong Kong gene list with published HCC gene signatures and create the list of HCC prognosis-associated genes. The first part of the list contains genes that reached genome-wide significance level in our Hong Kong data. Herein, we did not adjust for clinicopathologic parameter in order to remain comparable to published signatures. Strict cutoff (Cox p-value ≤ 2e-6) were applied to our results, therefore, the identified genes were genome-wide significant after Bonferroni correction. The second part of the list contains genes that appeared at least twice in HCC gene lists. Here, we applied a liberal p-value cutoff (Cox p-value ≤ 0.01) to Hong Kong data. The second column of the table presents the Wald's test p-values, where "-" denotes the p-value above 0.01. The columns 3-6 are indicators for published HCC signatures, where "1" denotes present and "-" denotes absent  Click here for file
Genes (50): UGT2B10, ITPRID2, RBP5, PI15, UGT2B4, SLC30A1, ITGA9, HABP2, ATP6V1A, ITIH1, VCL, AR, MSRA, CCL19, SLC16A2, AGRN, USP9X, RNF10, ENTPD1, RNF24, SLC6A12, COL16A1, TIMM8A, CBX2, COX15, SLC23A1, PKLR, ITGB1, SERPINC1, ETS2, RCOR1, GNB1, CCNA2, SERPIND1, SERPING1, MSH6, STAT3, PLCB3, ACADS, SERPINB8, SERPINF1, ANP32B, EHHADH, RALA, PINK1, C9, GPLD1, SERPINH1, LYAR, IER3

Column: 1471-2407-11-481-S6.PDF-1-CBX3
Genes (50): GRM5, PLP2, HIF1A, CDO1, MECP2, ARHGAP18, CRABP2, PMM2, AKR1D1, SLC4A4, CCT8, SDHC, INPP5D, ANLN, AP2B1, ALAS1, SLC19A3, MTHFD2, CD164, NCAPH, RACGAP1, RAB14, ZBTB17, SLC27A2, SLC27A5, SCG5, CES2, KIF5B, HYAL1, MYO3A, COL6A3, CES3, EPHA1, AKT3, RDH5, SDK1, NAAA, NECAP2, AKR1A1, IL1R1, AGPAT3, RGS2, AMFR, SLC2A2, ANXA3, COL4A1, ANXA9, PIPOX, TIGD2, SLC34A1

Column: 1471-2407-11-481-S6.PDF-2-EPHX1
Genes (51): INSIG1, SLIT3, IGF2R, HDAC2, OPCML, DHX15, ALDH5A1, TCF4, CRP, PSMB9, SC5D, STARD10, CNGA1, AMT, KPNA1, STK39, DIAPH2, AQP1, AQP9, TAF1, CYP2C18, TMEM97, TEAD4, CHORDC1, PFDN4, SGCD, DCXR, AOX1, PPP1R1A, EPM2A, SRPX2, SLC7A1, C8B, SLC38A3, ARF4, SYTL3, DDR1, CENPF, ITPR2, TWIST2, AMACR, PSD3, CAT, TDO2, REPS2, GMEB1, ECI1, SLC35D1, AEBP1, API5, SHC1

Column: 1471-2407-11-481-S6.PDF-3-WIPF1
Genes (51): KHK, FBN1, GHR, CSNK1A1, ALDH9A1, PELI1, ACOX2, DLGAP4, UBE2C, H4C3, RNF130, NARS2, IQGAP1, G2E3, DYRK2, GTF3C2, HGF, FKTN, DKK1, LIPC, DIO1, PAPSS1, PTK7, POLR3F, SLC25A10, CLTB, RPS3, ZNF197, PLRG1, YWHAH, RGS13, NIBAN1, PSPC1, CILK1, CPB2, MCL1, SEC14L2, CXCR4, TRPC1, EMD, IVD, MAPRE1, CFLAR, SOD2, LPAR2, IYD, CRYL1, HPD, CPT2, PTPN2, PTPN18

Column: 1471-2407-11-481-S6.PDF-4-ANKRD46
Genes (50): ELF3, DNAJC7, HMGB2, ELL2, MTSS1, MPC2, ACTR3, FGL1, OTC, HAAO, WARS1, LAMB1, C4BPB, RBM34, HAGH, DCAF11, HMGCR, DCAF10, EMP2, PLG, WDR26, LAMP2, CRY2, CUX2, ACSL1, HMGCL, NTS, KCNJ3, CYP4F11, SSR1, YBX3, ZNF410, MEP1B, AS3MT, GTSE1, LPP, DENND3, TM7SF2, DPYS, GGCX, GPR161, SPACA3, ACSM3, KCNJ8, LGALS8, PCYT2, CALD1, DNAJC10, SGMS1, HAO1

Column: 1471-2407-11-481-S6.PDF-5-TPM4
Genes (50): CHSY1, SELENBP1, P3H3, LOXL2, SGPL1, SUCLG1, ADH6, TTK, THBS1, GJB1, PPM1D, FMO3, PCCB, CTNND2, SP100, SLCO3A1, GLYAT, RASL12, PPM1G, ABCG8, PBX1, ATP11C, ARHGDIA, NDRG2, PGM2L1, UNC5A, SMARCA5, HPCAL1, RGN, HSPA5, CYP3A4, PER2, LSM8, ADH5, ADD3, F13B, TES, ATP2C1, PCK1, CDC40, PDK1, ABI2, DSG1, HES4, S100A6, FOSL2, RLF, LARP6, SMURF2, PCK2

Column: 1471-2407-11-481-S8.PDF-0-Gene
Caption: study, Illumina 6000-gene human array [9], Qiagen 70-mer two channel array [14], Incyte 9, 1**8**  Additional file 8Supplementary Table 3C  Click here for file
Genes (50): IER3, ITIH1, F9, MSH6, PIGK, AGRN, EHHADH, VCL, RNF24, GPLD1, SERPINC1, C9, CRABP2, CDK4, STAT3, BCL2, SULT2A1, NAP1L1, ITGB1, PIM1, CCKBR, C3, CLIC1, NONO, ANP32B, RACGAP1, RALA, APOA5, BCORL1, SLC2A2, CCL19, ITGA2, CCT8, BACH1, CDO1, CCNA2, SLC16A1, C6, AR, PLCB3, PINK1, RCOR1, FOXQ1, CBX3, SERPINA3, PKLR, SERPINH1, TEX10, SLC6A19, PIPOX

Column: 1471-2407-11-481-S8.PDF-1-TXNRD1
Caption: study, Illumina 6000-gene human array [9], Qiagen 70-mer two channel array [14], Incyte 9, 1**8**  Additional file 8Supplementary Table 3C  Click here for file
Genes (51): MARCKS, SLC37A4, PSMB9, ZER1, INSIG1, CES3, IPMK, CNGA1, RWDD1, SLC7A1, DIAPH2, TDO2, SPATS2, ANLN, ACIN1, TEAD4, FNIP1, CHD4, MASP2, ZFAND3, PRR3, AOX1, ALAS1, ITPR2, ARF4, AMFR, DCXR, ANXA3, HNRNPK, SLC35D1, AP2B1, PSMD5, CD2AP, HDAC2, CES2, AGL, BLMH, DDR1, DDHD2, C8B, RAB14, SLC27A2, TAF1, EEF1E1, TEAD1, EPHA4, SHC1, CD164, CUL4B, SLC27A5, PPP3CC

Column: 1471-2407-11-481-S8.PDF-2-SC5DL
Caption: study, Illumina 6000-gene human array [9], Qiagen 70-mer two channel array [14], Incyte 9, 1**8**  Additional file 8Supplementary Table 3C  Click here for file
Genes (49): TSC22D2, IQGAP1, CUX2, RPL27, CYB5A, PTK7, CRY2, RAI14, CPA1, RPS9, CKS2, COQ8A, RPL17, HPD, CSNK1G3, H4C3, RPL38, JARID2, CPT2, KHDRBS1, CDK16, MID1IP1, GTF3C2, MAPRE1, PABPC1, DYRK2, LPP, EMD, DLGAP5, YBX3, GHR, PTBP3, IVD, F12, DLGAP4, UBE2C, OASL, ACSL1, POU2F1, FRAT2, HGD, ACOX2, ZNF24, CHERP, RPL35, UGDH, MAGEA10, RPS3, RGS22

Column: 1471-2407-11-481-S8.PDF-3-TM7SF2
Caption: study, Illumina 6000-gene human array [9], Qiagen 70-mer two channel array [14], Incyte 9, 1**8**  Additional file 8Supplementary Table 3C  Click here for file
Genes (48): RPS3A, ABCC2, SSR1, RPS18, C4BPB, MMP3, TES, GJB1, GLYAT, B3GNT8, DPYS, RXRG, PBX1, HMGB2, RLF, PGM2L1, EML4, SMARCC1, ELL2, ABCA6, CCDC6, SELENBP1, DCAF11, DSC2, PLG, SPACA3, ACTR2, MMD, SMARCA5, TTK, PCK1, SUCLG1, SET, TPM4, LGALS8, NDRG2, HMGCR, PCYT2, GGCX, PES1, PAH, OTC, ASXL2, FMO3, PCCB, MTSS1, NTS, ACTR3

Column: 1471-2407-11-481-S7.PDF-0-Gene
Caption: 2: Affymetrix whole genome custom array (current study), Illumina 6000-gene human array [9], Qiagen **7**  Additional file 7Supplementary Table 3B  Click here for file
Genes (49): SERPINH1, USP14, MSH6, UGT2B4, TIMM8A, COL16A1, C9, ITGB1, ETNPPL, RNF10, AR, GPLD1, VCL, NTRK3, COX15, SERPIND1, CCNT1, HABP2, RBM6, ITIH1, SERPINC1, PINK1, CCL19, SLC23A1, ENTPD1, USP9X, AGRN, INPP5D, SLC30A1, ANP32B, AKAP12, RNF24, COL4A1, ITGA9, ATP5F1C, ACADS, RBP5, EHHADH, PLCB3, SLC6A12, ETS2, GNB1, IER3, ATP6V1A, MSRA, LYAR, CBX3, PKLR, STAT3

Column: 1471-2407-11-481-S7.PDF-1-SMAD2
Caption: 2: Affymetrix whole genome custom array (current study), Illumina 6000-gene human array [9], Qiagen **7**  Additional file 7Supplementary Table 3B  Click here for file
Genes (50): RAB28, GRM5, PCMT1, EPHA1, TGFBR1, REPS2, TIGD2, INSIG1, COL6A3, PIPOX, EPHX1, ANXA3, SLC27A2, SLC35D1, PRKCE, CCT5, HYAL1, DCXR, ARRDC2, KIF5B, SLC34A1, APPBP2, ANLN, CD164, RGS2, MASP2, AP2B1, ARHGAP18, MTHFD2, NECAP2, CDO1, NCAPH, SDHC, TAF1, SLC2A2, AKR1A1, PMM2, RDH5, ANXA9, ALAS1, AMFR, RACGAP1, SLC4A4, MECP2, CRABP2, SLC19A3, ZBTB17, SLIT3, RAB14, SCG5

Column: 1471-2407-11-481-S7.PDF-2-MFAP3
Caption: 2: Affymetrix whole genome custom array (current study), Illumina 6000-gene human array [9], Qiagen **7**  Additional file 7Supplementary Table 3B  Click here for file
Genes (51): CNGA1, KPNA1, AEBP1, SHC1, EPM2A, DDR1, ALDH5A1, AOX1, WIPF1, HDAC2, SRSF11, ITPR2, SLC7A1, DIAPH2, TMEM97, NDUFS2, ECI1, LPAR2, TEAD4, SC5D, SLC39A8, STARD10, SGCD, TCF4, EMD, SPATS2, MCL1, OPCML, CUL4B, AQP9, AQP1, SYTL3, CHD9, PFDN4, MEGF9, IQGAP1, GMEB1, C8B, STK39, TDO2, PLEKHO1, PSMB9, CFLAR, ALDH9A1, ARF4, SLC38A3, CHORDC1, PTK7, DST, CRP, CHD4

Column: 1471-2407-11-481-S7.PDF-3-UBE2C
Caption: 2: Affymetrix whole genome custom array (current study), Illumina 6000-gene human array [9], Qiagen **7**  Additional file 7Supplementary Table 3B  Click here for file
Genes (50): DLGAP4, MEP1B, POLR3F, CPB2, POU2F2, PABPC1, CNOT4, H4C3, CSNK1G3, PLRG1, GHR, PSPC1, ACSL1, ANKRD46, IVD, DIO1, GARIN1A, ACSM3, RPS3, CSNK1A1, KHK, DKK1, NDE1, CILK1, MAP4K1, TRPC1, FBN1, RGS13, FHIP2A, PTPN2, CRYL1, SPTLC2, HPD, FER, GTF3C2, DYRK2, BUB3, SEC14L2, FAR1, ACOX2, CXCR4, NIBAN1, PELI1, RNF130, CLTB, ZNF197, PAPSS1, LIPC, NARS2, DLGAP5

Column: 1471-2407-11-481-S7.PDF-4-AS3MT
Caption: 2: Affymetrix whole genome custom array (current study), Illumina 6000-gene human array [9], Qiagen **7**  Additional file 7Supplementary Table 3B  Click here for file
Genes (51): BRMS1, CUX2, DPYS, LAMB1, KSR1, POLA1, C4BPB, SPACA3, ELF3, KCNJ8, HAO1, YBX3, NTS, CRY2, WARS1, JUNB, HNRNPH1, SGMS1, TM7SF2, DNAJC10, CYP4F11, NF1, LGALS8, PCYT2, GGCX, CREB1, FGL1, NEK2, HMGCR, DNAJC7, HAGH, ZNF410, HMGB2, SOX4, DENND3, NHS, EMP2, ACTR3, LEP, RBM34, MPC2, CALD1, ELL2, HAAO, HMGCL, LAMP2, SSR1, OTC, LPP, MTSS1, TNK2

Column: 1471-2407-11-481-S7.PDF-5-WDR23
Caption: 2: Affymetrix whole genome custom array (current study), Illumina 6000-gene human array [9], Qiagen **7**  Additional file 7Supplementary Table 3B  Click here for file
Genes (50): LARP4, RGN, SET, SGPL1, PGM2L1, THBS1, LOXL2, LSM8, PLG, DCAF10, SELENBP1, SLCO3A1, ADD3, P3H3, ADH6, GLYAT, HPCAL1, PBX1, F13B, RLF, CDC40, DSG1, HSPA5, DSC2, DDX24, PDK1, PPM1G, PCCB, DDX3Y, PPM1D, GJB1, PER2, TES, ABCB10, PCK1, DERL3, UNKL, S100A6, STYX, ABI2, RASL12, HES4, STX6, ARHGDIA, RDH14, VAMP3, FOSL2, ADH5, FMO3, ATP2C1

Column: 1471-2407-11-481-S7.PDF-6-SUCLG1
Caption: 2: Affymetrix whole genome custom array (current study), Illumina 6000-gene human array [9], Qiagen **7**  Additional file 7Supplementary Table 3B  Click here for file
Genes (9): UNC5A, SLC20A2, CHSY1, LMBRD2, DUSP5, CDC42SE1, SP100, DUSP4, TTK

Column: 1471-2407-11-481-S9.PDF-0-Gene
Caption: indicating that different gene signatures may be harvested from tumor and adjacent non-tumor tissues [4,**9**]  Additional file 9Supplementary Table 3D  Click here for file
Genes (51): XDH, CCL19, C3, CCT8, SLC16A1, MSH6, HABP2, VCL, MCU, USP14, RALA, HERC4, NAP1L1, AR, SERPINH1, C6, TIGD2, GPLD1, GRIN2D, SMAD2, CCT3, NOL7, PIM1, SERPINA3, PKLR, SERPINF1, BCL2, GNG4, PIGK, PLCB1, AGRN, F9, ANP32B, EHHADH, CLIC1, C5, IGF1, ITIH1, PINK1, SERPINE2, SLC1A7, BACH1, C9, MTA3, IER3, FUBP1, SERPING1, MSRA, CCNT1, PLCB3, NOP56

Column: 1471-2407-11-481-S9.PDF-1-CRABP2
Caption: indicating that different gene signatures may be harvested from tumor and adjacent non-tumor tissues [4,**9**]  Additional file 9Supplementary Table 3D  Click here for file
Genes (51): BTN2A1, MTHFD2, DDR1, TXNRD1, CEP192, ALAS1, AP2B1, PIPOX, DCXR, CNGA1, EEF1E1, PRKCE, CDK9, SLC35D1, MASP2, RAB14, EPHX1, CES3, CDO1, GRM5, MARCKS, APCS, NOLC1, ZBTB34, SAA4, ANXA3, CACNB4, RACGAP1, SLC7A1, SULT2A1, CES2, CDK4, API5, SLC2A2, CD164, AKR1D1, TEX10, ANLN, SLC27A2, RHBG, ACIN1, PLAAT3, AOX1, LCOR, AGL, SLC27A5, HYAL1, INSIG1, C8B, EPHA1, APOC3

Column: 1471-2407-11-481-S9.PDF-2-PRCP
Caption: indicating that different gene signatures may be harvested from tumor and adjacent non-tumor tissues [4,**9**]  Additional file 9Supplementary Table 3D  Click here for file
Genes (50): HDAC2, DEFA6, CPN2, PTK7, FKTN, TDO2, SC5D, HGD, SHC1, MAPRE1, IVD, CYB5A, H4C3, RPS3, PSMB9, SEC14L2, NDUFA5, ARF4, PSMD5, RPL35, DEK, DIAPH2, RPS6, BCAT1, RPS9, IQGAP1, ACOX2, ALDH8A1, CUL4B, DYRK2, PRR3, GHR, RPL31, RNF130, RPS7, SMC3, PABPC1, F12, DLGAP5, MAFB, PTBP3, CPT2, CAPZA1, GTF3C2, DKK1, MID1IP1, ITPR2, HPD, UBE2C, CSNK2A1

Column: 1471-2407-11-481-S9.PDF-3-PLXDC1
Caption: indicating that different gene signatures may be harvested from tumor and adjacent non-tumor tissues [4,**9**]  Additional file 9Supplementary Table 3D  Click here for file
Genes (49): NTS, CYP4F11, PCK1, GJB1, PCYT2, TLR3, KHDRBS1, FRAT2, ZNF14, RIOK1, LGALS8, ACSL1, RPS3A, NAMPT, HMGB2, EML4, C4BPB, ELL2, CRY2, GCGR, DCAF11, HMGCR, ZNF24, CCDC6, DPYS, RBM34, SELENBP1, GCKR, HAGH, PBX1, PLG, JADE2, HMGA1, MTSS1, MPDZ, CTBS, CUX2, DNAJC7, RPS18, PCCB, ACTR3, PTPN1, ABRAXAS1, MMD, RBM24, OTC, SMARCA5, KHK, TPBG

Column: 1471-2407-11-481-S9.PDF-4-CYP4V2
Caption: indicating that different gene signatures may be harvested from tumor and adjacent non-tumor tissues [4,**9**]  Additional file 9Supplementary Table 3D  Click here for file
Genes (13): SUCLG1, TTK, SET, GLYAT, LOXL2, NFKB2, DUSP6, ABCC2, SMURF2, ADD3, PGM2L1, NDRG2, PES1
